Source: Rummagene, which extracts columns of genes from supplementary tables. Genes are given as human symbols even where the study used another organism, and not in the table's order.

Genes (7): CLDN11, ERMN, GJC2, GNB4, MBP, MOBP, MOG
Column: 13024_2024_780_MOESM1_ESM.docx-1-Genes

Paper: PMC11603791
